Paper: PMC10311559
Gene lists read by software from the paper's tables and supplementary files (Rummagene). Names were converted to human gene symbols, whatever the organism studied; row order is not kept.

Column: fgene-14-1175784.pdf-1-Gene_symbol
Genes (5): GATA6 GDF7 GNA11 PRDM8 XK
